Paper: PMC11789379
Source: Rummagene, which extracts columns of genes from supplementary tables. Genes are given as human symbols even where the study used another organism, and not in the table's order.

Column: 12885_2025_13592_MOESM1_ESM.xlsx-Table_S2-Table_S2_Differentially_expressed_genes_in_Fig3B
Genes (814): A1CF ABCB4 ABCB6 ABCC11 ABCC2 ABCC6 ABCD3 ABCG5 ABCG8 ABHD1 ABHD12B ACAD10 ACADSB ACAT2 ACOT1 ACOT2 ACP6 ACSF2 ACSL4 ACSL6 ACSS2 ACSS3 ACVR2B ACY1 ADAT3 ADH5 ADH6 ADPRHL1 AFMID AFP AGMAT AGT AGTR1 AHCY AHSG AK4 AKAP1 AKR1C1 AKR1C2 AKR1C3 ALDH1L1 ALDH4A1 ALDH6A1 ALG8 ALLC ALOX12B ALPI AMACR AMDHD1 AMER1 AMN AMT ANKLE1 ANKS4B ANPEP ANXA9 APOA1 APOA2 APOB APOBEC2 APOC2 APOH APOM AQP11 AQP6 AQP7 ARG2 ARHGAP11A ARL4D AS3MT ASAH2 ASB4 ASCL2 ASF1B ASGR1 ASPM ASPSCR1 ATIC ATP2A1 ATP7B AUH AUNIP AURKA AURKB B4GAT1 BCAM BDH1 BEST4 BEX1 BIRC5 BNIP3 BOLA3 BORA BPHL BSND BUB1 BUB1B C17orf75 C1GALT1 C1orf115 CA14 CA5A CALML6 CAMK2N1 CAMSAP3 CARD10 CARD18 CBX8 CCDC125 CCDC38 CCDC51 CCDC87 CCHCR1 CCL15 CCNA2 CCNB1 CCNB1IP1 CCNB2 CCNB3 CCNE1 CCNF CDC20 CDC25A CDC25C CDC45 CDC6 CDCA2 CDCA5 CDCA8 CDH16 CDHR2 CDK1 CDK10 CDKN3 CDNF CDT1 CEACAM1 CEBPA CEL CENPA CENPE CENPF CENPM CENPU CENPV CENPW CERS4 CFAP70 CHAD CHCHD5 CHD1L CHDH CHEK1 CHEK2 CHKA CHRD CHRNB1 CHST13 CIDEC CKAP2 CKB CKS1B CKS2 CLCN5 CLDN15 CLDN19 CLGN CLUH CMTM8 CNPY2 CNTNAP2 COA3 COA6 COASY COL2A1 COMTD1 COQ5 COX5B CPB2 CPLX2 CPN1 CPN2 CPNE1 CPSF1 CPSF3 CREB3L3 CRLS1 CTRB1 CTSV CXADR CXCL17 CYP21A2 CYSRT1 DBI DCDC1 DDC DDO DECR2 DGAT1 DHCR24 DHCR7 DHFR DHRS11 DHRS2 DLGAP5 DLK1 DMKN DMRT2 DMTN DNA2 DNPH1 DPEP1 DRC7 DTYMK DUSP9 E2F1 E2F2 E2F8 EBP EBPL ECE2 ECI2 EFNA1 EFNA2 EIF6 ELOVL6 EME1 ENDOG ENO3 ENPP3 ENTPD6 EPB41L4B EPCAM EPHX2 EPO ERAS ERBB3 ERCC2 ERLIN1 ESPL1 ESPN ETFB EXO1 EXOC3L4 EXOSC4 F10 F2 F5 F7 FABP1 FADS1 FADS2 FAM3B FAM53A FANCA FANCI FANCL FASN FBXL6 FBXO31 FDFT1 FDPS FDXR FEN1 FGFR4 FGL1 FHIT FKBP1B FN3K FOXA1 FOXA2 FOXA3 FOXM1 FOXRED1 FRMD1 FSAF1 FST FXN FZD5 GABBR2 GAL3ST1 GAL3ST2 GALE GALK1 GALR3 GALT GAMT GAS2 GATA4 GATB GCAT GCFC2 GCHFR GCSH GET4 GFRA3 GGH GGT1 GINS1 GINS2 GJB1 GJB2 GJB6 GLDC GLTPD2 GLUD1 GLUD2 GLYCTK GNG3 GOLT1A GPAM GPC3 GPER1 GPR119 GPT2 GPX2 GREB1L GRTP1 GSDMB GSS GTF2H4 GTSE1 GYG2 HACL2 HBQ1 HCN3 HDAC10 HDAC11 HELLS HES6 HGD HIBCH HIGD1C HINT1 HJURP HMBS HMGA2 HMGB2 HMGB3 HMGCS1 HMMR HNF1A HNF4A HNF4G HOOK1 HOXA3 HPN HS3ST3B1 HS3ST4 HS6ST1 HSBP1L1 HSD17B11 HSD17B3 HSD17B7 HSPD1 HTR1D HYAL1 IDH1 IGDCC3 IGF2 IGF2BP2 IGFBP1 IGSF1 IGSF23 IHH IL17RB IL22RA1 IL36G IL37 IMPA2 ING5 ISCA2 ITIH2 ITPKA KANK1 KANK4 KAT2A KIF18B KIF20A KIF21A KIF22 KIF2C KIF4A KIF6 KIFC1 KISS1 KLB KLF15 KLHL31 KNSTRN KNTC1 KREMEN2 L2HGDH LBX2 LENEP LEPR LGR5 LIN28A LIN28B LIN7A LIPC LIPT2 LLGL2 LMNB1 LPA LRP5 LRPPRC LRRC61 LRRC8D LSM4 LSR LSS MACROD1 MAD2L1 MAGED1 MAL2 MAP3K9 MARVELD2 MBNL3 MCM10 MCM2 MCM4 MDK MEIOB MELK MEP1A METAP1D MGST1 MGST2 MINPP1 MKI67 MLIP MLXIPL MMAB MMACHC MND1 MPST MPV17L MRGBP MRM1 MRPL12 MRPL13 MRPL14 MRPL2 MRPL23 MRPL37 MRPL45 MRPL46 MRPL55 MRPL57 MRPS26 MRPS28 MRPS33 MRPS34 MSH5 MSMO1 MSRB1 MST1 MTFR2 MTG1 MTIF2 MTRF1 MTTP MUSTN1 MVD MVK MYBL2 MYCN MYH7 NADK2 NAGPA NARS2 NAT8 NCAPG NCAPH NDUFA7 NDUFB9 NECAB3 NEIL3 NEK2 NEU4 NFS1 NIPSNAP1 NLE1 NOTUM NPC1L1 NPM2 NPM3 NR2F6 NR6A1 NT5M NTHL1 NUDT16L1 NUDT8 NUF2 NUP37 NUSAP1 OARD1 ODAM OIP5 OPLAH OR2H1 ORC6 ORMDL3 OTUB2 OTX1 OXER1 PAAF1 PABPC1 PACSIN3 PAH PAICS PANK1 PANX2 PARS2 PBK PC PCBD1 PCSK1N PCSK4 PCSK6 PCSK9 PCYT2 PDF PDIA4 PDP2 PDXP PEBP1 PECR PEG10 PET117 PEX6 PGA5 PGAP2 PGC PIDD1 PIF1 PIGU PIK3R2 PKLR PKMYT1 PKP2 PLA1A PLA2G12B PLA2G1B PLCH1 PLIN1 PLK1 PLK4 PLXNB1 PMM1 PNPLA3 POC1A POLD2 POLE2 POLRMT PON2 POR PPIL1 PPOX PPP1R3G PPP4R4 PRAP1 PRDM12 PRDX2 PRIM1 PRKAB2 PRKAR2B PRKCZ PRLR PROC PRODH2 PROZ PRPSAP1 PSAT1 PSMD4 PSPH PSRC1 PTCD3 PTGDR2 PTGR2 PTPRH PTTG1 PYGL QPRT RAC3 RACGAP1 RAD51 RAD51AP1 RAD54L RANBP1 RAPGEFL1 RASSF10 RBKS RBP2 RECQL4 REN RFC3 RFC4 RFX6 RGN RHBG RMI2 RMND1 RNF128 RNF208 RNF43 ROMO1 RPA3 RPL22L1 RPL37 RPL39 RPL3L RPLP0 RPS7 RPUSD3 RRM2 RTKN RTN4IP1 SAC3D1 SACK1H SALL4 SAPCD2 SARS2 SCARB1 SCD SCLY SCN8A SCNN1D SCRIB SDHAF4 SEC11C SEC16B SEMA4G SEPHS2 SERPINA1 SERPINA10 SERPINA12 SERPINA2 SERPINA5 SERPINA7 SERPINA9 SERPIND1 SERPINF2 SFXN2 SFXN4 SHMT2 SHPK SHROOM1 SIGMAR1 SIRT4 SIRT5 SKA1 SKA3 SKP2 SLC13A3 SLC16A1 SLC16A13 SLC17A1 SLC17A2 SLC17A9 SLC19A1 SLC19A3 SLC22A11 SLC22A12 SLC22A3 SLC22A9 SLC23A1 SLC25A1 SLC25A10 SLC25A13 SLC25A15 SLC25A33 SLC26A1 SLC26A3 SLC26A6 SLC27A2 SLC28A2 SLC29A2 SLC29A4 SLC2A9 SLC34A1 SLC35D2 SLC38A3 SLC38A8 SLC39A5 SLC43A1 SLC45A2 SLC46A1 SLC5A11 SLC5A9 SLC6A11 SLC7A9 SLIRP SMOC1 SMUG1 SNRPC SNRPD3 SNRPF SNTB1 SOAT2 SOX12 SP5 SPAG5 SPC24 SPC25 SPHK2 SPINK1 SPIRE2 SPR SPRN SPTLC3 SQLE SRC SRCIN1 SSTR1 SSUH2 STOX1 STRADB STYXL1 SULT1C2 SULT1E1 SUOX SUV39H1 SYCE2 SYNE4 TACC3 TARBP1 TARBP2 TBCA TBCE TBX10 TCEA3 TEKT5 TEX101 TEX19 TF TFAP4 TFB1M TFPI TGFBR3L THNSL2 THOC3 THOP1 THPO TICRR TIMELESS TIMM13 TIMM17B TK1 TLCD1 TLX2 TM4SF5 TM7SF2 TMCO6 TMED6 TMEM101 TMEM150A TMEM161A TMEM182 TMEM198 TMEM278 TMEM37 TMEM86B TMEM97 TMUB1 TNP1 TOM1L1 TONSL TOP1MT TOP2A TPX2 TRAIP TRAP1 TRIM10 TRIM15 TRIM71 TSPAN6 TST TTK TTLL6 TUBB8 TUBG1 TXNDC17 TYMS UBE2C UBE2T UCN UGT1A6 UGT3A2 UNG UPK3A UQCC2 UQCRHL USP27X VPS33A VPS37D VSNL1 VWCE WDR18 WDR59 WDR62 WFIKKN1 WNK4 WNT3 XRCC2 XYLB YBX2 ZCCHC3 ZDHHC12 ZFAND2B ZNF512B ZNRF3 ZWINT
